Source: Rummagene, which extracts columns of genes from supplementary tables. Genes are given as human symbols even where the study used another organism, and not in the table's order.

Genes (2453): AADACL4 AADAT AAR2 ABCA12 ABCA13 ABCA2 ABCB5 ABCB9 ABCC12 ABCD2 ABHD4 ABHD5 ABHD6 ABL1 ABO ABR ABRA ABRACL ABRAXAS1 ABT1 ABTB3 ACACA ACACB ACADSB ACAN ACAP2 ACBD4 ACHE ACKR3 ACKR5 ACO2 ACOT11 ACOT12 ACOT7 ACOXL ACTB ACTL7B ACTR2 ACVR1 ACVR2A ADA2 ADAM17 ADAM22 ADAMTS12 ADAMTS16 ADAMTS17 ADAMTS6 ADAMTS9 ADAMTSL1 ADAMTSL3 ADAR ADARB1 ADARB2 ADCK1 ADCY1 ADCYAP1R1 ADGRB3 ADGRD1 ADGRE1 ADGRF4 ADGRG1 ADGRL4 ADK ADPRH ADPRS ADRB1 ADTRP AEBP2 AFDN AFF3 AFG1L AGAP1 AGBL1 AGBL4 AGRN AIG1 AIMP1 AIRIM AKAP1 AKAP5 AKAP6 AKNAD1 AKT3 ALAD ALDH1A2 ALDH1L2 ALDOC ALG10 ALOX5 ALPK1 AMFR AMOTL1 AMPD3 ANAPC10 ANGPT1 ANK2 ANKMY1 ANKRD12 ANKRD18B ANKRD29 ANKRD37 ANKS1B ANO3 ANO4 ANO5 ANP32E ANTXRL ANXA13 ANXA5 AOAH AP1S3 AP2A1 AP2A2 AP2S1 AP3B1 APBA1 APBA2 APBB1IP APBB2 APBB3 APIP APLNR APOL2 APOL5 APOLTP APP APRT AQR ARAP2 ARAP3 ARG1 ARHGAP10 ARHGAP12 ARHGAP20 ARHGAP22 ARHGAP23 ARHGAP24 ARHGAP26 ARHGAP35 ARHGEF10 ARHGEF10L ARHGEF28 ARHGEF7 ARID2 ARID3B ARID5A ARK2C ARL15 ARL3 ARL4C ARL6IP6 ARMC7 ARMC9 ARMH3 ARMH4 ARPP19 ARRB1 ARSB ASAP1 ASB1 ASCC3 ASCL3 ASIC2 ASIP ASPH ASPNAT ASPSCR1 ASXL3 ATG14 ATG16L1 ATG2A ATIC ATL1 ATP10A ATP10B ATP13A5 ATP2B1 ATP2B2 ATP5F1D ATP5MC2 ATP5PD ATP6V0B ATP6V1G1 ATP8A1 ATP8A2 ATPSCKMT ATXN1 ATXN7L3B AUTS2 AZIN2 B3GALT5 B3GAT2 B3GLCT B3GNT7 B4GALNT2 B4GALNT3 B4GALT5 BABAM2 BACE1 BAIAP2L1 BAK1 BANP BASP1 BAX BBS9 BCAR1 BCAR3 BCAS1 BCAS3 BCDIN3D BCHE BCKDHB BCL2L14 BCL6 BDH2 BEND3 BET1 BHMT BIN1 BLNK BMAL1 BMI1 BMP2 BMPR1B BMPR2 BORA BPGM BPHL BRD1 BRD10 BRD3OS BRF1 BRI3 BRMS1L BROX BRSK1 BSCL2 BTBD18 BTF3L4 BTG3 BTNL8 BTRC BUD13 C10orf53 C10orf67 C12orf43 C12orf60 C12orf75 C13orf46 C14orf132 C14orf93 C16orf78 C1GALT1 C1GALT1C1 C1QTNF5 C1orf185 C1orf52 C1orf94 C2orf92 C3 C3orf18 C4orf33 C5orf47 CAB39L CABIN1 CACNA1B CACNA1C CACNA1D CACNA1E CACNB2 CACNG2 CACNG6 CACUL1 CADM1 CADPS CALML6 CAMK2A CAMK2D CAMKMT CAMLG CAMTA1 CAP2 CAPN1 CAPN3 CAPRIN1 CAPSL CARD14 CASD1 CASQ2 CASZ1 CAT CAVIN4 CBR4 CBX4 CC2D2A CCAR1 CCDC126 CCDC141 CCDC170 CCDC171 CCDC172 CCDC178 CCDC179 CCDC188 CCDC43 CCDC57 CCDC60 CCDC7 CCDC70 CCDC83 CCDC97 CCDC9B CCER1 CCL21 CCL26 CCND1 CCNY CCP110 CCR3 CCR6 CCR7 CCSER2 CCT5 CCT8 CCZ1B CD2 CD24 CD247 CD2AP CD320 CD34 CD47 CD55 CD5L CD69 CD70 CD96 CDC14C CDC40 CDC42 CDC42BPB CDC7 CDCA5 CDCP1 CDH10 CDH12 CDH18 CDH20 CDH22 CDH23 CDH4 CDH7 CDH8 CDHR2 CDIN1 CDK14 CDK15 CDK19 CDK5R2 CDK5RAP2 CDKL1 CDKN1B CDKN3 CDR2L CDS2 CEACAM1 CEACAM20 CECR2 CELA2B CELF3 CELF4 CELF6 CEMIP2 CENPA CEP128 CEP131 CEP170B CEP85 CEP89 CEPT1 CERS5 CETN1 CFAP107 CFAP206 CFAP276 CFAP410 CFAP44 CFAP74 CFAP90 CFAP95 CGA CHCHD3 CHCHD7 CHCT1 CHD4 CHD6 CHD9NB CHLSN CHRAC1 CHRNA6 CHRNA7 CHST11 CHST9 CHSY3 CHUK CIBAR1 CIMAP2 CIMIP6 CIRSR CIT CITED2 CKAP5 CKLF-CMTM1 CKS1B CLASP1 CLCA4 CLDN18 CLDN5 CLDND1 CLEC10A CLEC19A CLEC2D CLEC3B CLIP2 CLK2 CLMB CLRN1 CLSTN2 CLXN CMTM4 CMYA5 CNBD1 CNGA2 CNIH3 CNMD CNP CNTLN CNTN3 CNTN6 CNTNAP2 COBL COG5 COL22A1 COL25A1 COL28A1 COL4A3 COMMD1 COPS5 COPZ1 CORO1C CORO2B CORT COX7B2 CPA6 CPEB3 CPHXL CPLANE1 CPLX4 CPN1 CPNE4 CPNE5 CPO CPPED1 CPSF2 CPT1A CPZ CR1 CRACD CRACR2A CRBN CREB5 CREBBP CRIM1 CRISP2 CRLF2 CRNN CRTAP CRY1 CRYAA CSGALNACT2 CSMD1 CSMD2 CSMD3 CSNK1D CSNK1G1 CSNK2A2 CSNK2A2IP CSPG4 CST3 CST5 CSTF2T CSTPP1 CTNNA1 CTNNBL1 CTNND1 CTSB CTSC CTSL CTXN3 CUBN CUEDC1 CUX2 CWC22 CWH43 CXCL8 CYB5A CYFIP2 CYP11A1 CYP3A5 CYP4F8 CYRIA CYTL1 DAB1 DAB2IP DAZAP1 DAZL DBNDD1 DCAF15 DCAF5 DCHS1 DCHS2 DCLK1 DCLK2 DCPS DCTD DDIT4 DDX10 DDX18 DDX27 DDX59 DEAF1 DEFA3 DEFB129 DEFB131A DEFB132 DEFB134 DEK DENND10 DENND1B DENND2C DENND4B DENND6A DEPDC7 DEPTOR DEUP1 DEXI DGCR2 DGKB DGKD DGKG DGLUCY DHCR24 DHFR DHRS12 DHX35 DHX58 DHX8 DIDO1 DIP2B DIPK1B DISC1 DKK2 DKK3 DLEU7 DLG2 DLG3 DLGAP1 DLGAP2 DLL4 DMAC1 DMGDH DMRT2 DMRT3 DMRTA1 DNAAF19 DNAH11 DNAH17 DNAH5 DNAH6 DNAH7 DNAH9 DNAJA1 DNAJB11 DNAJB6 DNAJC22 DNAJC8 DNER DNMBP DNTTIP2 DOCK1 DOCK10 DOK5 DOP1B DPF1 DPH3 DPH7 DPP3 DPP6 DPT DPY19L4 DSC1 DSCAM DST DTNB DTX1 DTX2 DTX3L DTYMK DUSP5 DUSP6 DYNC1H1 DYNC2H1 DYNC2I1 DYSF E2F8 EBAG9 EBF2 EBF3 EBPL ECD ECE1 ECRG4 EDN1 EDN2 EDNRA EED EEF2 EEPD1 EFCAB6 EFHB EFNA5 EFR3B EFTUD2 EGFR EGLN1 EHF EID2 EIF3L EIF4E3 EIF4EBP2 ELAPOR1 ELAVL1 ELMO1 EMB EML2 EML4 EMP1 EN1 ENAM ENC1 ENG ENHO ENO4 ENOX1 ENPEP ENPP1 ENPP6 ENPP7 EP300 EP400 EPAS1 EPB41L2 EPB41L3 EPB41L4A EPC2 EPCAM EPDR1 EPGN EPHA3 EPHA6 EPOP EPS15L1 ERBIN ERC1 ERCC4 ERG ERI3 ERICH1 ERRFI1 ERVFRD-1 ESR1 ESRRA ESYT1 ESYT2 ESYT3 ETAA1 ETF1 ETFA EVC EVI5L EVX2 EXD2 EXOC2 EXOC4 EXOG EXOSC3 EXOSC9 EXPH5 EXT2 EXTL1 EXTL2 EYS F13A1 FAABTP FAM107B FAM120B FAM124B FAM135B FAM13A FAM171A1 FAM174B FAM180A FAM216B FAM227B FAM234A FAM241B FAM3C FAM53A FAM81B FANCC FANCL FANK1 FAR1 FAR2 FARP2 FASN FAT1 FAT3 FAT4 FBXL4 FBXO15 FBXO22 FBXO38 FBXO39 FBXO5 FBXW8 FCHSD2 FDX1 FERMT2 FEZ2 FGD4 FGD5 FGF1 FGF12 FGF13 FGF23 FGR FHL2 FHOD1 FIBIN FIGLA FJX1 FKBP9 FLCN FLT1 FLYWCH1 FMN2 FNDC3A FNIP2 FOSL1 FOXB1 FOXI2 FOXK2 FOXN1 FOXN3 FOXP1 FPGS FRAS1 FRMD6 FSTL4 FTCDNL1 FTHL17 FTO FUT2 FXN G0S2 GAB1 GAB2 GABBR2 GABRB2 GABRB3 GABRG3 GABRQ GAD1 GADD45A GADD45G GADL1 GALC GALK2 GALNT10 GALNT13 GALNT14 GALNT16 GALNT3 GALR1 GAP43 GARIN2 GAS2 GAS7 GATAD1 GATAD2A GATB GBE1 GBX2 GC GCM1 GCNT2 GCNT4 GCOM1 GDI2 GFOD2 GFPT1 GFRA2 GGA1 GGNBP2 GGTA1 GHRHR GIMAP4 GIPC1 GIPC2 GIT1 GJA4 GJB6 GJD2 GJD4 GKN2 GLB1 GLDN GLG1 GLIS3 GLP1R GLRX2 GLS2 GLT1D1 GLTPD2 GLYR1 GM2A GMDS GMFB GMPR GMPS GNAO1 GNE GNG2 GNG4 GNPDA1 GNPDA2 GNS GOSR1 GPC5 GPC6 GPCPD1 GPD2 GPHN GPN2 GPR137 GPR141 GPR149 GPR157 GPR179 GPR26 GPR42 GPR45 GPR63 GPRC5C GPRC5D GPRIN2 GRAMD2A GRAP2 GRB10 GRIA4 GRID2 GRIK2 GRIK3 GRIN2A GRIN2B GRIP1 GRK4 GRM7 GRM8 GSAP GSC GSDMC GSK3B GSTK1 GTSF1L GUCA1C GUCY1A2 GYPC H1-0 H2AJ H2AZ2 H2BC12 H2BC17 H2BC5 H2BC6 H3-3B HACD3 HADHA HAPLN1 HAPLN2 HAPSTR1 HAT1 HAUS6 HBS1L HCCS HCN1 HDAC1 HDAC4 HDAC5 HDAC9 HDGFL1 HEATR6 HECTD4 HECW1 HEMK2 HERC4 HERC5 HERC6 HEYL HFM1 HHAT HHLA2 HIP1R HIVEP2 HIVEP3 HK3 HLA-A HLA-C HLA-DQA2 HLA-E HLF HLX HMBOX1 HMG20A HMGA1 HMGB1 HMGCLL1 HMX3 HNRNPA3 HOMER2 HOXA1 HOXC5 HPR HPS1 HPS5 HPSE HS3ST1 HS3ST4 HS3ST5 HS6ST1 HSDL2 HSP90AA1 HTATIP2 HTN1 HTR1B HTR1E HTT HUNK HUS1B HYDIN HYLS1 ICOS IDE IDH3B IER5 IFFO2 IFI27 IFI6 IFNA14 IFNAR1 IFNAR2 IFT122 IFT22 IFT46 IFT54 IGF1 IGFBP2 IGSF10 IGSF11 IGSF9B IL12A IL12RB1 IL17REL IL1R2 IL27RA IL33R IL36R IL6 IMMP1L IMMP2L IMPA2 IMPG1 IMPG2 INAFM1 INHBA INIP INKA1 INO80D INPP4B INPP5A INSC INSIG2 INTS10 INTS7 IP6K1 IP6K2 IPMK IPO11 IQCK IQGAP1 IQSEC1 IQSEC3 IRAG1 IRF1 IRF2 IRF9 IRX1 ISG20 ISLR ISOC1 ITGA1 ITGA11 ITGAE ITGAV ITGBL1 ITIH5 ITK ITM2B ITPK1 ITPRID1 IYD JADE1 JAK1 JAKMIP2 JARID2 JOSD1 JPH2 KALRN KANK1 KANSL3 KASH5 KAT14 KAT6A KBTBD8 KCNB1 KCNG4 KCNH1 KCNH5 KCNIP1 KCNIP4 KCNJ12 KCNJ18 KCNJ2 KCNJ5 KCNJ6 KCNJ9 KCNK1 KCNK10 KCNK13 KCNK2 KCNK3 KCNMA1 KCNMB2 KCNMB4 KCNN2 KCNN3 KCNS2 KCNS3 KCNU1 KCTD6 KCTD8 KDM4C KHDRBS2 KHDRBS3 KHNYN KIAA0232 KIAA1217 KIAA1671 KICS2 KIDINS220 KIF13A KIF16B KIF1B KIF20A KIF3C KIF5C KIZ KL KLB KLF10 KLF13 KLF16 KLF4 KLF6 KLHDC7A KLHDC8A KLHL11 KLHL12 KLRG1 KMT5B KRAS KRT18 KRTAP2-4 KRTAP5-11 KY LACC1 LACTB2 LAMC1 LAP3 LARGE1 LATS2 LAX1 LBHD2 LCLAT1 LCN9 LCOR LCP2 LDB1 LDB2 LDLRAD3 LDLRAD4 LHFPL6 LHX3 LIAS LIMCH1 LIMD1 LIMK2 LIMS2 LIN28A LINGO1 LINGO2 LINS1 LIPG LIPM LMBR1 LMBRD1 LMNB1 LMNTD1 LMX1B LOC112694756 LOC124906010 LONRF1 LONRF2 LPAR3 LPP LRATD1 LRATD2 LRBA LRCH1 LRCH3 LRCOL1 LRFN1 LRFN3 LRGUK LRIG1 LRMDA LRP1B LRP3 LRP5 LRPPRC LRRC20 LRRC28 LRRC53 LRRC59 LRRC66 LRRC73 LRRN1 LRRTM1 LSAMP LSM4 LST1 LTBP1 LTBR LTK LY6H LY75 LYG1 LYN LYPLAL1 LYRM1 LYSMD4 LYST LYZL1 LZTS3 MACF1 MACROD2 MACROH2A2 MAGI1 MAGI3 MAML1 MAN1C1 MAN2A1 MAP1LC3A MAP2 MAP3K19 MAP3K21 MAP3K7 MAP4 MAPK10 MAPK4 MAPKAPK5 MAPRE3 MARCHF1 MARCO MARVELD1 MARVELD3 MAST3 MAST4 MAT2A MATN1 MB MB21D2 MBD2 MBLAC1 MC3R MC5R MCF2L MCF2L2 MCOLN2 MCPH1 MCTP1 MCTS1 MCUB MDGA1 MDGA2 MDH2 MDM4 MDP1 MECOM MECR MED1 MED12L MED13L MED24 MED27 MED6 MEGF10 MEI4 MELK MERTK METTL26 MEX3C MFN2 MFSD2A MFSD6 MGARP MGAT5 MGMT MGST1 MIA2 MIA3 MICAL2 MICAL3 MICU3 MINAR1 MINAR2 MINDY3 MIPEP MISP MKNK1 MKNK2 MKRN2OS MKX MLEC MLKL MLLT10 MLLT3 MLPH MMP24 MMS19 MMUT MN1 MPC1 MPHOSPH9 MPLKIP MPP1 MPPED2 MPRIP MPV17L2 MREG MRGBP MRM2 MROH2A MRPL1 MRPL28 MRPL36 MRPL45 MRPL50 MRPS10 MRPS22 MRPS27 MRPS30 MRPS31 MRPS5 MRTFA MRTFB MS4A10 MS4A2 MSH2 MSI2 MSRA MTA3 MTAP MTCH1 MTCL2 MTDH MTERF1 MTFR1 MTMR9 MTNR1A MTR MTREX MTRF1 MTRR MUC17 MUC22 MUC7 MUSK MVB12B MVK MYCN MYH10 MYH11 MYH14 MYL12A MYLK4 MYO16 MYO1B MYO5A MYO5B MYO7B MYOCOS MYOF MYOZ3 MYRF MYRIP MYT1 MYT1L NAALADL1 NAB1 NABP1 NADK2 NADSYN1 NAE1 NANS NAP1L2 NAPB NAT10 NAT9 NAV1 NAV2 NAV3 NAXD NBEA NCAPH NCBP3 NCDN NCMAP NCOA2 NCOA3 NCOA7 NDFIP2 NDST4 NDUFA12 NDUFB1 NEBL NEDD4 NEDD4L NEDD9 NEGR1 NEK7 NELFB NELL1 NEU3 NEUROD4 NFATC2 NFATC4 NFE2L1 NFE2L2 NFIA NFIB NFYC NHLRC1 NHLRC2 NHSL1 NHSL3 NIBAN3 NID1 NID2 NINJ2 NKAIN1 NKAIN2 NKX3-1 NLE1 NLN NLRC4 NLRP1 NLRP4 NME2 NMNAT2 NMU NOAZFP NOG NOL11 NOP58 NOS1 NOS1AP NOVA1 NPAP1 NPAS2 NPAS3 NPFFR2 NPR2 NPRL3 NPTX2 NR1D1 NR2E3 NR2F2 NR3C2 NR4A1 NR4A3 NR5A2 NRAS NRBP1 NRCAM NRF1 NRG1 NRG3 NRP1 NRSN1 NRXN3 NSD2 NSD3 NSG2 NSMCE3 NSMCE4A NT5DC4 NTM NTNG2 NTRK2 NUAK1 NUAK2 NUBP2 NUBPL NUDT12 NUDT16L1 NUDT17 NUDT2 NUF2 NUMB NUP42 NUP93 NXN NXPE2 NXPH1 NYAP2 OCA2 OCIAD1 OLFM1 OLFML2A OLFML3 OLIG3 OMA1 OPA1 OPALIN OPCML OPRK1 OPRM1 OR10A5 OR10D3 OR10S1 OR13A1 OR13D1 OR1L3 OR1Q1 OR2D3 OR51E1 OR56B4 OR5B12 OR6C75 OR6S1 OR7G2 OR8B2 OR9Q1 ORAI1 ORAI2 ORC3 OS9 OSBPL10 OSBPL1A OSCP1 OSTF1 OSTM1 OTOL1 OTOR OTUD1 OTUD3 OTUD4 OTX2 P2RX5 P3H1 PABPC3 PACS1 PACSIN2 PAK4 PALLD PALM2AKAP2 PAPOLB PAPPA2 PARD3 PARD3B PARP16 PARP8 PAX2 PAX3 PAX5 PBK PBX1 PBX4 PC PCDH15 PCDH18 PCDH7 PCDHAC1 PCLO PCNX1 PCNX2 PCOLCE2 PCP4 PCSK6 PDCD11 PDE11A PDE1A PDE4B PDE4D PDE7B PDGFA PDGFB PDGFD PDLIM5 PDLIM7 PDP1 PDXDC1 PDZD2 PDZRN3 PEAK1 PELI2 PELP1 PER1 PEX2 PEX7 PFKFB4 PFN2 PGAP2 PGAP4 PGCKA1 PGD PGK1 PGM1 PGP PHACTR1 PHACTR3 PHACTR4 PHC1 PHF20 PHGDH PHKB PHLDA3 PI16 PI4K2B PI4KA PI4KB PIAS1 PIEZO2 PIGV PIP4K2A PIP5K1B PITRM1 PKD1L1 PKNOX2 PKP2 PLA2G3 PLAC8 PLAG1 PLCB1 PLCB2 PLCB4 PLCL1 PLCL2 PLCXD3 PLEKHA6 PLEKHA7 PLEKHA8 PLEKHF1 PLEKHG1 PLEKHG6 PLG PLIN1 PLK2 PLN PLPP4 PLPPR1 PLPPR4 PLXNA2 PLXNA4 PMAIP1 PMM2 PNLIPRP3 PNPLA6 PNPLA7 PNPLA8 POFUT3 POLD1 POLN POLQ POLR2B POLR3E POR POTEA POU2F3 POU3F2 POU6F1 PPARGC1A PPFIA1 PPHLN1 PPM1D PPM1J PPP1R12A PPP1R12B PPP1R16A PPP1R36 PPP2R2B PPP2R2D PPP2R5E PPP3CA PPP3R1 PPP4R2 PPP4R4 PPP6R3 PRDM1 PRDM11 PRDM2 PRDM6 PRDM9 PRDX5 PRELID2 PREX1 PRICKLE1 PRIMPOL PRKAB1 PRKACB PRKCB PRKCE PRKCH PRKCZ PRKD1 PRKG1 PRKN PRKRIP1 PRMT1 PRMT7 PRMT8 PROKR2 PROM1 PROX1 PRPSAP1 PRPSAP2 PRR11 PRR20G PRR23E PRRC1 PRRC2A PSAT1 PSD PSD3 PSEN2 PSG7 PSKH1 PSMB1 PSMB2 PSMD12 PSMD2 PSMD3 PSME1 PSME3 PSMG1 PTCHD4 PTDSS1 PTF1A PTGDR PTGER2 PTGER3 PTGER4 PTGFRN PTK2 PTMS PTPDC1 PTPRA PTPRB PTPRC PTPRG PTPRJ PTPRK PTPRM PTPRN2 PTPRO PTPRR PTPRU PTPRZ1 PUM3 PURG PUS7 PUSL1 PVALB PXDNL PXK PYGM QKI R3HCC1L RAB11FIP4 RAB26 RAB31 RAB39B RAB6A RABGAP1L RAD17 RAD18 RAD51 RAD51AP1 RAD51B RAG1 RALB RALGPS1 RALYL RANBP17 RAPGEF1 RAPGEF2 RAPGEF5 RASGEF1B RASGRP3 RASSF5 RASSF9 RB1 RBBP6 RBFOX1 RBFOX3 RBL2 RBM19 RBM26 RBM47 RBM5 RBMS1 RBPJ RBPMS RBSN RC3H2 RCBTB2 RCE1 RCSD1 REEP1 REL RELL1 RELL2 RELN RERE RETN RETREG1 RFC3 RFFL RFTN1 RFX5 RGMB RGS12 RGS13 RGS14 RGS17 RGS6 RHBDD1 RHOQ RHOT1 RIC1 RIGI RIMBP2 RIMKLB RIN2 RIOK2 RNASEH2A RNF111 RNF113A RNF13 RNF14 RNF152 RNF166 RNF19B RNF212 RNF216 RNF217 RNF220 RNF24 RNF31 RNF44 ROBO1 ROBO3 ROR2 RP1 RPL11 RPL22 RPN1 RPRD2 RPRM RPS13 RPS6KA2 RPTOR RPUSD1 RRAGC RSF1 RSPO4 RTKN2 RTL5 RTN4 RTP1 RTP4 RTTN RUNX1 RUNX2 RWDD4 RYBP RYR1 RYR3 S100A7 SAA4 SAE1 SAMD12 SAMD4A SAMHD1 SAMM50 SBF2 SBK1 SBSPON SC5D SCEL SCGB2B2 SCIN SCML4 SCN4A SCRIB SDC2 SDCBP SDE2 SDF2 SDF2L1 SDHAF3 SEC14L1 SEC14L3 SELENOP SELENOW SEMA4B SEMA6D SEMA7A SENP2 SEPTIN10 SERAC1 SERGEF SERPINB12 SERPINB2 SERPINE3 SERPINI1 SERTAD1 SERTAD2 SET SETBP1 SETD6 SETD9 SF1 SF3B4 SFI1 SFMBT1 SFN SFRP2 SGCD SGMS1 SGPL1 SGPP1 SGTA SH2B1 SH2D1B SH3BGR SH3BP5 SH3GLB2 SH3RF1 SH3RF2 SHANK2 SHC3 SHC4 SHFL SHISA9 SHOX SHROOM4 SIAE SIAH1 SIDT1 SIK2 SIPA1 SIPA1L1 SIRAL2 SKAP2 SLC12A2 SLC12A3 SLC13A3 SLC13A5 SLC14A2 SLC15A4 SLC16A7 SLC1A2 SLC1A3 SLC1A4 SLC22A8 SLC25A25 SLC25A29 SLC25A30 SLC26A2 SLC27A4 SLC29A2 SLC2A11 SLC2A3 SLC30A9 SLC35D3 SLC35F1 SLC35F3 SLC36A3 SLC37A2 SLC38A10 SLC39A9 SLC44A1 SLC4A4 SLC5A4 SLC6A13 SLC6A15 SLC7A10 SLC7A6 SLC9A4 SLC9A8 SLC9D1 SLCO2A1 SLCO3A1 SLCO4C1 SLFN12L SLITRK4 SLITRK6 SMAD4 SMAD9 SMAP1 SMAP2 SMARCA4 SMARCB1 SMARCC1 SMC3 SMG6 SMIM31 SMOC1 SMPD1 SNAP91 SNRK SNRNP27 SNRPN SNTA1 SNTG2 SNX13 SNX18 SNX32 SNX5 SNX7 SNX8 SNX9 SOAT1 SOD3 SON SORCS2 SORCS3 SORL1 SORT1 SOX14 SOX5 SOX6 SP7 SPAG9 SPATA13 SPATA20 SPATA31C2 SPATS2L SPEN SPIDR SPIN1 SPINK14 SPNS1 SPNS3 SPOCK1 SPOCK3 SPON1 SPOP SPPL2A SPPL2C SPPL3 SPRR2E SPRY2 SPSB1 SPTLC1 SRD5A2 SRD5A3 SREBF2 SRRM4 SRSF6 SS18L2 SSBP3 SSPN ST18 ST3GAL1 ST3GAL2 ST6GALNAC5 ST7 ST8SIA3 STAC STAM STAMBPL1 STAR STARD10 STARD13 STAT1 STAT2 STAU2 STEAP1 STIL STK3 STK31 STK33 STK4 STKLD1 STMN1 STMN2 STON2 STOX2 STRN STX4 STXBP6 SUCLA2 SUPT20H SUPT5H SUSD6 SVEP1 SVOPL SYBU SYCP2L SYDE2 SYF2 SYK SYN2 SYN3 SYNCRIP SYNE1 SYNE2 SYNRG SYPL1 SYT10 SYT2 SYVN1 TAB2 TAC1 TACC2 TACR1 TAF11 TAF1B TAF1C TAFA1 TANC1 TANGO6 TAPBPL TARS3 TAS2R1 TAS2R41 TASOR TASP1 TBC1D14 TBC1D8 TBC1D9 TBCA TBCK TBL1XR1 TBPL1 TBX15 TBX21 TC2N TCAF1 TCF12 TCF3 TCTN3 TDP1 TDRD12 TDRD15 TEAD1 TECPR2 TECRL TECTA TEF TEKT3 TENM2 TENM4 TENT4A TEPSIN TERF1 TET1 TEX22 TEX46 TEX9 TFAM TFAP2C TFDP2 TFRC TG TGFBI TGM4 TGM6 THADA THAP1 THAP12 THBS2 THEM4 THNSL2 THRB THSD4 THSD7B TIAM1 TICRR TIFA TIMCC TIMM21 TINAG TJP2 TLCD4-RWDD3 TLE1 TLE2 TLE4 TLL2 TLN2 TLR3 TLR5 TLX1 TMA7 TMC5 TMEFF2 TMEM101 TMEM108 TMEM117 TMEM119 TMEM132B TMEM132E TMEM163 TMEM196 TMEM200A TMEM201 TMEM214 TMEM219 TMEM232 TMEM233 TMEM235 TMEM244 TMEM260 TMEM273 TMEM38B TMEM45B TMEM52B TMEM74 TMEM87B TMIGD3 TMOD2 TMPRSS11A TMPRSS15 TMTC1 TMTC4 TMX3 TNC TNFAIP1 TNFAIP3 TNFAIP8 TNFRSF10B TNFRSF10C TNFRSF11B TNFRSF19 TNFSF10 TNFSF18 TNFSF4 TNIK TNKS TNN TNNI1 TNPO2 TNRC18 TNRC6A TNRC6C TNS3 TOB2 TOE1 TOGARAM2 TOM1L1 TOMM40L TOX3 TP53I11 TP53I3 TPK1 TPRG1 TPST1 TPTE TRA2B TRABD2B TRAIP TRAK1 TRAP1 TRAPPC2L TRAPPC9 TREML1 TRIB2 TRIM14 TRIM2 TRIM44 TRIM56 TRIM66 TRIM9 TRPC1 TRPC6 TRPM3 TRPM4 TRPV4 TSACC TSFM TSGA10 TSLIG1 TSLP TSNAXIP1 TSPAN19 TSPAN3 TSPAN32 TSPAN5 TSPAN9 TSSK3 TTBK1 TTC13 TTC23 TTC28 TTC39B TTC39C TTC6 TTC7A TTI1 TTLL2 TTLL7 TUBA1A TUBA1B TUBB4A TUNAR TUSC2 TUSC3 TUT1 TUT4 TVP23C-CDRT4 TXN TXNDC11 TXNRD1 TXNRD3 TYW3 U2AF1L4 U2AF2 UACA UBALD1 UBAP1 UBE2D1 UBE2D2 UBE2E3 UBE2J1 UBE2Q2 UBE3C UBE3D UBN2 UBTF UCHL1 UGCG UHRF1 UHRF2 ULBP2 UNC13C UNC5C UNC5CL UNC80 UNCX UNG UQCRFS1 URAD URI1 USO1 USP10 USP13 USP18 USP34 USP4 USP48 USP49 UST UTP20 UTP25 VAPA VASH2 VAV3 VCL VCPIP1 VDAC1 VEGFC VGLL4 VIM VIPR2 VPS13B VPS13D VPS37B VPS4A VPS4B VPS54 VRK2 VWA5B1 VWA8 VWC2 VWDE WASF3 WASHC3 WASHC5 WDPCP WDR33 WDR45B WDR70 WFDC13 WFDC2 WHAMM WIPF3 WNT16 WNT4 WWC2 WWOX XDH XIRP2 XKR9 XPO7 XRCC1 XRCC5 XXYLT1 YEATS4 YES1 YIF1A YIF1B YJU2B YKT6 YPEL2 YTHDC2 YTHDF2 YWHAB YWHAZ ZBTB1 ZBTB16 ZBTB18 ZBTB20 ZBTB25 ZBTB34 ZBTB35 ZBTB41 ZBTB44 ZBTB48 ZBTB7B ZC3H11B ZC3H18 ZC3H3 ZCCHC4 ZDBF2 ZDHHC1 ZDHHC14 ZDHHC24 ZDHHC4 ZDHHC5 ZFAND3 ZFAND5 ZFP36L1 ZFP62 ZFP64 ZFPM2 ZFYVE16 ZFYVE26 ZMAT4 ZMIZ1 ZMYND8 ZNF107 ZNF112 ZNF135 ZNF138 ZNF148 ZNF184 ZNF19 ZNF217 ZNF227 ZNF236 ZNF24 ZNF248 ZNF263 ZNF276 ZNF331 ZNF343 ZNF362 ZNF385B ZNF407 ZNF428 ZNF48 ZNF507 ZNF511-PRAP1 ZNF516 ZNF517 ZNF526 ZNF532 ZNF536 ZNF543 ZNF554 ZNF587B ZNF608 ZNF609 ZNF618 ZNF620 ZNF624 ZNF672 ZNF692 ZNF7 ZNF773 ZNF774 ZNF783 ZNF786 ZNF800 ZNF821 ZNF852 ZNF865 ZNF892 ZNF92 ZNF93 ZNF98 ZNFX1 ZPLD1 ZRANB3 ZSCAN2 ZSWIM1 ZSWIM5 ZSWIM6 ZW10
Column: 41467_2026_77114_MOESM4_ESM.xlsx-SI_Data_1_10-Unnamed_15

Paper: PMC13616973 (part 2 of 5)
